Paper: PMC3720988
Source: Rummagene, which extracts columns of genes from supplementary tables. Genes are given as human symbols even where the study used another organism, and not in the table's order.

Column: 13353_2013_Article_154.nxml--Patient
Caption: Sequencing of the PAX6 gene promoter in patients p2, p**3**  Molecular analysis resultsp1p2p3p4p5p6p7p8p9p10p11p12
Genes (5): EXOSC6, EXOSC10, EXOSC9, EXOSC8, EXOSC2
